Paper: PMC5585404 (part 2 of 2)
Source: Rummagene, which extracts columns of genes from supplementary tables. Genes are given as human symbols even where the study used another organism, and not in the table's order.

Column: 41598_2017_10903_MOESM3_ESM.xls-f-Amnion_cells_to_chondrocyte
Caption: of fibroblasts to osteoblasts we found 1284 DEGs with p-value < 0.05 (Supplementary Dataset **S2a**)  Dataset 2
Genes (1126): RBM24, WNT2, OLFML2A, NRG1, TCEAL6, MALL, AMPD3, MYEOV, COL12A1, FST, SPINK13, TREML2, EMX2, ZBTB8A, PIK3IP1, SPANXN3, SLC7A4, RBP1, NREP, NEK11, MAP1B, ERRFI1, DDIT4L, CD70, EFEMP1, SCUBE1, GBP5, GABRA1, GJB2, RASGRP2, LONRF3, APOLD1, CCDC8, PAGE5, TYRP1, TMEM204, RFTN1, PPM1E, TMEM98, AFAP1, OLFML3, CNN1, GATA3, CCDC136, CASP1, SPON2, TMEM130, ZC4H2, COL1A1, ZSCAN18, PLCZ1, STON1, DSE, ITGA8, PCDH7, FOXQ1, PLXND1, ARNT2, SOCS2, ABCA1, DGKI, ACSS3, KIAA1549L, DCN, BCL6, BDNF, RTP4, MR1, EHD3, EPB41L4B, NXN, TRIB2, HAPLN1, LANCL3, SGIP1, ADORA1, PDPN, LIN28B, KCNJ2, TSPYL5, RNLS, OPN3, ATP8B4, GBP2, SPARC, GPNMB, CA3, C6orf132, CHST2, TNIK, NME5, GRIA1, RASGRP3, F2RL2, NT5E, IFI27, PLA2G7, HS6ST2, ACTN3, WIPI1, ATP8A2, TEX19, GATA2, NES, LUM, POU3F2, FAM20C, PCDH10, ERC2, OSMR, TMPRSS4, CEMIP2, RBMY1E, CLIP3, ZMAT4, TP53INP2, PAGE2, GTF2IRD2, SVIL, TMSB4X, FOXN4, PALM2AKAP2, ITGA11, SLC2A14, MED18, CCDC88C, PTCHD1, PCDH17, GALNT15, MYOF, SH2D3A, DGKG, CAND2, SOBP, SLC1A3, TMEM37, RAB31, CITED2, CTSH, EFNA1, IL17RD, HSD17B14, CPT1C, FBLIM1, MRC2, CLMP, CCDC81, NAV1, SHC2, B3GALT4, S1PR1, PLPP3, KLRC4, HDX, CLMN, SERP2, AEBP1, CHD7, LY96, SLC35D2, SNPH, PDGFRA, MANSC1, PODXL, ZNF701, STAMBPL1, SLC17A6, ZNF347, RAB36, SORL1, LAMB1, ITPR2, VAT1L, KREMEN1, PSG7, MEDAG, TGM1, KCNK5, SUSD4, CNIH3, FYN, SLC35F2, STYK1, SERAC1, PALMD, ADGRB3, CALCR, DKK1, CD36, CAMKV, RBM20, PTPRM, ACOT1, NPW, TCEAL5, CALD1, HSPA12A, MYBPC1, OR4K1, MAP1A, ID2, GABRE, DEFB103B, ARID5B, MAGEA12, MAP3K9, DNASE1L3, C1QTNF2, ADGRG1, PCDH20, OXTR, MAP3K7CL, RTL5, DPYSL3, PLXDC1, PHYH, LRRC3, TERT, KLRG2, IL18, PADI1, SCN5A, KRABD1, ELF4, GAS1, GALNT6, F2R, GLI2, SPTBN5, GLRX, SLC6A11, ACTG2, SEMA6D, CFTR, C3orf49, OTULINL, PYDC1, HEG1, SHANK3, VIPR1, MGMT, CAPG, TLR5, HR, LMCD1, IGFBP7, SRPX2, DPYSL4, GRB14, ITGB3, SH3BGRL, HACD1, CHST4, MKX, LINGO2, EVI2A, GRP, SEMA5A, KLRC3, SMOC2, SPART, SOX13, PCDHB11, CD200, FOLR3, LRP1, AOX1, RPS4Y1, LPCAT2, ARMCX2, MYOZ1, EFS, SYT11, NMU, IL4R, LOXL1, ACOT2, MATN2, PALD1, EFHD1, HACD4, CNTNAP2, IFT27, ZNF516, RAB33A, KCNE4, PMP22, PSG9, HRH1, KCNV1, SAMD5, IFITM1, LRRC3B, EHF, GDA, MXRA5, FAP, F10, PITX2, GLIPR2, LRP4, TWIST2, FCHO1, GPM6B, SLC4A3, HYAL1, DSEL, PDGFRL, ANKRD35, GALNT3, FOXG1, THNSL2, CXCL14, KIRREL3, COQ8A, IGFBP3, RASSF2, TBX3, A2M, MEIS1, TNFSF9, EPAS1, CD82, NEDD9, ADAMTS1, TBXT, MME, CFH, A4GALT, MOXD1, KCTD12, SERPINF1, NR3C2, BMERB1, EN1, CDH19, AOPEP, KIF26A, GPRC5A, CYP27A1, EBF1, LOX, ANO4, ZCCHC24, ABCA3, NALF2, HEYL, SOX9, GNAQ, KIT, LRRC8B, WNT5A, PKD2, CPPED1, COL16A1, CCK, GPC6, FMN1, PROS1, XKRX, RNF144B, TTC9, SLC6A15, TM4SF18, SCML1, ABLIM2, PTGDS, NAALADL1, TCF21, LRRN2, NALF1, LRRC34, SUSD1, BHLHE41, COL4A2, ASPN, SGCE, RNF145, ADORA2B, AMDHD1, BHMT2, ATXN1, SPECC1, SLC24A3, LYZL4, HOMER2, ADAM8, LHX4, ITPRIPL2, LURAP1, NUAK2, DUSP2, KCNG1, PRICKLE1, SPANXD, CCN1, ACTBL2, SYCP2L, SH3TC2, BAIAP2L1, LRCH2, PLA2G5, LYPD1, ANO5, RND3, GPR87, COL4A1, SAPCD2, EBF3, GPX7, C19orf33, GSDME, LHX9, SATB1, ERBB4, PLPP4, OAF, TLN2, PLBD1, GFPT2, HLA-DPB1, LPAR6, BDKRB1, MEGF6, NMNAT2, SH3RF3, JAG1, ISM1, CALHM2, HAND2, RGCC, PRDM13, HSPA2, SSTR1, TRAF5, CLEC2B, PPP1R14C, LITAF, CORO2B, CCDC85A, NACAD, EYA1, CASP6, IFIT1, RANBP17, GREM1, ITGA4, ARSI, GSN, RGN, OSR2, ANXA6, ARL4C, TGFBI, AP3B2, DRAM1, ESRP2, ADRA2C, COL6A2, MMP11, MEST, TMEM47, CTSK, RBMS3, THBS1, GRAMD2B, TMEM51, KCNS3, CABYR, SIX3, CLIC3, BACE2, TNFRSF14, GPRC5B, PECAM1, ITK, TRIM22, MYO1E, ADRB2, RHOJ, JAZF1, C1QTNF6, DLX2, ACP5, NUP210, BASP1, PLCXD3, TTN, LIMS2, PSTPIP2, PLA2G4C, L1TD1, SPANXA1, C14orf132, CXXC4, SPATA16, TMC7, CTSV, GMPR, NRP1, FOXL2, IL1R1, GNG11, IGIP, CD247, WNK4, CDO1, WNT10B, LBH, SLC16A4, ARHGEF25, PCDHB14, RASA3, XAF1, DDAH2, LARP6, RAMP1, FLNC, NEFM, SMOC1, TGFB1I1, RGS7, JAM2, ANK3, DYSF, EPHA5, HOXD3, CALB2, SNN, CDH6, IL15, SLPI, TRNP1, COX7A1, CCDC80, FMOD, EGF, PLAUR, LTBP2, CDH4, KRT5, BST1, SCN8A, SAMD9L, PLPP1, MYL9, COL1A2, DENND2A, EPB41L3, ZBED2, DDX60, TMEM132B, NEURL1B, TNS1, FBLN1, RBPMS, CADM1, ARHGEF9, MBOAT1, KRT80, MAGED4B, RND2, TCEAL7, F3, PIK3CD, CPE, ECRG4, KCNH6, COL6A1, CLIC6, KLHL1, RAB11FIP4, TGFA, CXADR, TNFRSF8, HTRA1, ZNF711, AK5, PYCARD, IGFBP5, HHAT, AKR1C3, CRYBG2, SLC30A4, SELENOM, PPL, LPP, FHL1, CAMK1G, GFRA1, PLEKHA2, PTGER1, BDKRB2, MYLK, LSAMP, DNALI1, CBR3, CGREF1, SLC38A4, DOCK10, RASL11B, ARMH4, IGSF9, FBLN5, CKAP4, KCNIP3, FGF9, SELENOP, ZNF93, COL8A1, POU4F1, CCBE1, DMKN, FAR2, PTX3, SERPING1, SERTAD4, CD248, TTYH2, KAZN, NMI, ADRA1B, IGFBP4, SNCA, CAMK2B, RPS6KA6, PLS1, EXT1, PSG2, TFAP2A, SOD3, RAPGEF5, RNASE4, RNF182, TNFSF12, ACTC1, TENM2, JPH1, ARHGAP22, SOCS1, LYPD6B, RENBP, PLCB1, SPTA1, ZNF558, PRSS23, ADGRG6, INHBA, NIPAL2, PLPP7, ADGRL3, LDB2, LIPG, FAT4, RPS4Y2, TSKU, PPP2R2B, ARHGDIB, CALHM6, HSPB3, LOC728392, PKIB, ENOX1, STK26, FXYD6, PDGFC, SPOCK1, MYO10, CACNA2D3, CLIP2, BAMBI, CPZ, MMP7, TMT1A, FGFR4, ZNF439, ICAM2, QPCT, LIMS3, P4HA3, TMSB15B, FAM184A, PHACTR2, SCN2A, PGM2L1, TNFRSF11B, TGFB2, BOC, AMBN, SPTLC3, SYNPO2L, NQO1, MGP, PRSS36, PRTFDC1, LTBP1, GPR137B, MGARP, NBL1, HOXD10, HOXA9, LPAR1, ANPEP, SLC44A5, PGR, CCDC92, MAEL, HDGFL1, SLC7A5, PODXL2, ZNF683, CLEC14A, KRTAP3-2, AKR1B10, ABCA13, ZNF521, ADIRF, TNFSF15, LCP1, CD28, KCNMA1, SORBS2, DIP2C, OLR1, PTGS1, EDIL3, FBXL7, PRR16, C1S, TSLP, BEND6, TGM5, BMP4, IFIT3, INSYN1, MYO5B, LPL, TSPAN19, ATP8B1, HOXD8, SORCS3, MAMDC2, ULBP2, EMILIN1, ADAMTS4, MX1, SIX1, G0S2, EXTL1, HTATIP2, TRPM2, KRT17, SLCO5A1, ABCC9, GCNT1, BBOX1, KANK1, FMN2, DNTT, NECTIN3, ADAMTS5, ADCY1, MAP6, CNRIP1, ODAM, RPS6KA2, ADAM12, NEFL, CCDC3, PLAGL1, PRKCQ, HSD11B1, NEK10, POSTN, ATP6V1G3, SSPN, THBS2, ALDH1A1, GAREM1, ARMCX1, CSRP1, TP53I11, LMOD1, SYNPO2, EPCAM, CLCF1, CSAG2, AMZ1, MAP1LC3A, VCAN, SLC2A10, SEL1L3, FOXF1, SH3BP4, PPP1R14A, MXRA8, TNFSF4, JHY, ZNF385B, MAP2, PLOD2, LARGE1, TMEM200B, KLRC1, HOXA11, SHC3, SAMD14, ACTN2, DOP1B, CYRIA, SPTBN2, COCH, FAM117A, HBD, C11orf96, KRT8, ITIH3, GHR, DNAJC12, KRTAP1-5, FBLL1, TSPAN7, KALRN, SDSL, PCDH18, TRPC4, GNA14, MEIOB, MAP3K12, MAPK13, ZNF469, MAP3K5, ATP6V0D2, TLR4, IDH2, SYT12, GAL, CBLB, PSG8, CDH16, RRAGB, SLC15A3, PSG1, WIPF1, ADCY4, MLPH, ERVMER34-1, RGMB, PTPRJ, DCHS1, EPDR1, IGSF21, CARD6, IL7R, FAM171A1, COL13A1, CPNE2, SULF1, FOXA1, PLAT, TAGLN, VIT, VASN, F2RL1, FRY, FEZ1, MPP2, NNMT, FAXC, DKK3, TCF7L1, NTN4, DAB2, PDE1C, THRB, TMEM200A, ABCC3, HYI, GALNT5, MDGA1, PRSS12, C1orf116, SNCAIP, RNF150, SPINK1, PLAC8, HOXB2, CCL3, MYRIP, RGS20, GALNT12, GABRB1, FZD2, KLHL32, TSTD1, SYBU, CGA, ST3GAL6, SIGLEC8, AQP11, TMEM52B, CMTM8, FGF1, GBP3, JAG2, DOK4, PSORS1C1, PDGFRB, ITGBL1, HSPB1, KIAA1549, NEBL, MTCL1, MMP2, ESPNL, SLC35G2, KREMEN2, CAMK1D, IRAG1, SLC35F1, RASSF4, TMTC2, SPEG, NPR3, C1QTNF5, C1R, SLC4A4, DSC1, SLFN11, PRDM1, MMP14, CCL2, IGSF10, MAGEA2B, PRKAR2B, LRRC17, PDE5A, PSG3, GRIK2, SLC26A7, TXNRD1, LRRC32, RFX2, CCN2, BCL2L10, BIRC7, SPOCD1, SCIN, ABLIM1, PPIC, C1RL, CDYL2, NEO1, PCOLCE2, CGN, TGM2, FGFBP1, QPRT, NID1, ZNF600, SLC5A9, RUNX3, NFKBIZ, MARCKS, CEMIP, LRRK1, SFN, CTHRC1, RUNX1T1, MAML2, PSG4, OLFML2B, TMEM100, ZNF879, PAPPA, ACTA2, RPS6KA1, CD24, ARRB1, SERPINB2, IL17B, DSG2, MRGPRX4, SGK1, AKAP12, SCN9A, WNT5B, ARAP3, FRMPD4, ITGA2, FN1, ITM2A, KCNJ8, SEMA3G, ANXA3, BTLA, TCEAL3, UBASH3B, SQOR, HOXD9, ASZ1, CA2, NAV3, MKRN3, HOXD11, SLC44A2, COL6A3, TNNC1, SLC16A5, ACTL8, FNDC4, NR2F2, GSG1, SLC2A3, ADAM19, CCDC141, ETV6, SLC7A14, HS3ST1, GABARAPL1, STAB2, STXBP6, GASK1B, LOXL2, RGS16, CORIN, NCKAP5, KLRC2, KLF7, IGFBP2, HPDL, GEM, COL3A1, VGLL3, DSP, MMP3, NR0B1, KRT4, ENC1, ZNF415, UTRN, TENT5B, NETO1, PDCD1LG2, CROT, SYTL4, SFRP4, WFDC1, LRRC4C, TLR3, RGS4, ZNF320, KRT34, ANXA8L1, ADGRD1, FANK1, TACSTD2, MFAP2, SCN4B, FBXL16, SHROOM3, BFSP1, ERP27, REEP2, PODNL1, GLT8D2, PPP4R4, HTR2B, DNAI3, KBTBD8, MFAP4, ZNF83, BICC1, INSL4, C1QTNF9B, SYNC, COL11A1, TNFAIP2, TIMP2, CXCL12, MYL2, PAMR1, FILIP1L, HSPB7, SMIM43, CFHR3, FAM162B, CRNN, ITGA1, EHD2, FLI1, PSG5, PAK1, PSG6, DIPK1A, DCLK2, MAK, KDELR3, TMEM87B, AR, SLC16A2, LDOC1, SCG5, CCKBR, SERPINE1, IL20RA, SACK1B, POU6F1, HOXA10, GBP1, ATL1, AMIGO2, BEGAIN, ACAN, ADGRA2, EPPK1, PLAAT1, SEMA3A, HDC, ISLR, CACNA1C, ANKRD1, EFEMP2, TSC22D3, GBP4, MYEF2

Column: 41598_2017_10903_MOESM3_ESM.xls-g-Endothelial_Progenitors_to_Smooth_Muscle_Cells
Caption: of fibroblasts to osteoblasts we found 1284 DEGs with p-value < 0.05 (Supplementary Dataset **S2a**)  Dataset 2
Genes (633): SEMA3C, PPP1R16B, MYH11, ATF3, TMEM45A, PTTG1, SYNPO, POLA1, CSRP2, FLRT3, ULBP2, NDC1, EREG, TSPAN2, SORT1, MCM4, IL18, DDIT4, MCM5, CAP2, FOXM1, MACIR, THSD7A, MME, GMNN, IRS1, GINS4, IFI27, GINS3, BRIP1, ABAT, SCN9A, H2AC6, RGCC, UBE2C, PPME1, ORC6, DSN1, FHL1, PRKAR2B, IGFBP1, GINS2, PIK3IP1, NEDD4L, RASIP1, TAGLN, BARD1, ACKR4, ZNF415, SSPN, RPGR, IER3, LSR, SOX17, ARAP3, CAVIN2, ADGRG6, IGF2R, MYRIP, PRIM1, HACD1, HTRA1, ECT2, FABP5, EZH2, NRGN, H2BC21, ERCC6L, TTK, ZBTB16, DDX39A, KIF2C, TMEM158, CYBRD1, MYLK, KIF11, GPSM2, CHST2, KCNMB1, REEP1, GPR183, PDE4B, SIM1, LBR, ZNF107, DNMT1, ACP2, CFI, CDKN2A, PSIP1, GHR, NASP, GALNT10, ITGA1, TRPV2, TSPAN8, EIF4EBP1, NIBAN1, ACVRL1, RND1, GADD45A, IFIT1, CDH5, KDR, RNASET2, PCK2, PARP1, CDC50B, LARP6, TOB1, MAP3K7CL, BLM, RPS6KA5, MMP12, TCF7L1, LZTS3, NSMCE4A, CHEK1, PALLD, AURKB, PIR, SPDL1, SLC20A2, SLC18A3, SPINT2, CALML4, PARP12, PCOLCE2, SYNE2, ACAT2, ASPN, LAMP3, GREM1, ST6GALNAC5, NOS3, HBEGF, PTPN13, IL15RA, CCND2, OSTM1, ST3GAL5, NEFM, CKS2, BCAS4, SERPINI1, EPPK1, CRTAC1, CCL2, FAP, DBF4, PPM1H, AOPEP, ADAM12, KIF18A, MT1M, ITM2A, COPZ2, SULT1E1, ADGRF5, TCIM, ANGPT1, TNFAIP6, PKD2, HJURP, CXCL6, MYO1B, CD200, GIMAP4, STAT4, ASF1B, SDC2, STAB1, WNT5B, ACTA2, NEK2, AURKA, CCNF, GIMAP6, KIF14, NRXN3, DENND2B, GRB14, GPX3, LTBP1, DLGAP5, LBH, RAD51AP1, ARSB, IGFBP2, FILIP1L, CDKN1A, RTN1, GP6, SYNGR3, NPM3, MKI67, RCAN1, AUNIP, INA, BRCA2, SUV39H2, ARHGAP5, USP1, PRR5L, STEAP1, RACGAP1, MANBA, FGF1, STYK1, CDC20, LMO2, PBK, NCAPG2, ITM2C, PARPBP, MYL9, BMX, CDC7, MPHOSPH9, H2BC12, CLSTN2, DUSP1, RRM1, COL4A5, SYT11, COL1A1, E2F8, NCAPD2, EXO1, DNAJC9, CYFIP2, TNFSF10, MXI1, PECAM1, LRRC32, SNRPA, NUSAP1, MCM6, TSEN2, ANKRD28, PTPRM, CTPS1, SLC7A11, RFC4, LY96, ARID5B, MDN1, NETO2, MEOX2, HELLS, ARHGAP19, ANTXR1, MAOA, FAM111A, CYB5R1, RRM2, MSX1, NOTCH2, ITIH3, LMNB1, ZWILCH, CSGALNACT1, TRIP13, GALK1, FANCG, LOC728392, CDH11, TNFSF15, COL15A1, NDC80, RAI2, BRCA1, POLE2, DENND1B, LMOD1, NPR3, NUP107, GEM, MPZL2, MYOZ2, KCTD12, MNS1, INHBA, CKS1B, H2BC9, PDSS1, TIE1, CENPF, EGFL7, FBN1, DSP, KIFC1, POLD1, TOM1L1, CCNB1, ITGA4, CXCL2, PKIA, DUSP6, HOXC6, RAD54B, MMRN2, ACTA1, SYT1, SPINK1, RAB11FIP1, NAP1L2, SLC31A2, FES, RFC3, ADAM19, BDNF, CARD8, BMPR1A, EMP2, RAB31, MALL, MYO5C, EDNRA, KNTC1, ARHGAP22, CALCRL, SLC27A3, YPEL5, TSPAN13, THBD, DYSF, SKA1, H1-2, RBP1, CCDC81, ZNF93, KIF18B, NRN1, DTL, FSTL3, TGFBI, RBL1, FOXD1, RFC2, TNFRSF11B, OXTR, DHFR, NDN, RAD54L, SLC39A6, RGS7, CCNB2, NCAPG, CNN1, EDIL3, AGPAT5, FLNC, WDHD1, CENPN, CLU, PDE5A, VPS41, LIG1, VCAN, BORA, EMP1, PLA2G4C, RAD51, HDAC9, CDKN3, PSRC1, PLCB4, CXCL1, IFRD1, CHAF1A, TNFRSF1B, STIL, LXN, H2BC5, MCM3, CDC6, BANK1, PMCH, TAP1, BIRC5, CDC45, OSBPL1A, SSH1, SATB1, SHCBP1, ANKRD6, MGAM, FBL, HMGA2, VWF, PPIF, CDKN2C, DIPK1A, TGFBR1, EXOSC8, ACTG2, MCM10, STMN1, BHLHE41, PIMREG, FANCI, C1orf115, KIT, CDCA3, TACC3, PTPRR, FAS, DYNC1I1, TRIM36, CDT1, ZWINT, EHHADH, NUP85, CCDC15, TPX2, NES, LOX, ARHGAP11A, TMEM127, ICAM2, TUFT1, EMCN, PLN, ALDH1A1, NSD2, ACKR3, TGFB2, PPP1R3C, RASGRP1, POSTN, TOP2A, PYCARD, NCAPH, PAPPA, ERO1B, NUAK1, HSPB8, KIF15, BCHE, FEN1, CDC14B, FAM124B, HIVEP2, HMMR, H2BC12L, LY75, MIS18BP1, GLRB, SYBU, DONSON, HHEX, ANGPT2, CBR3, CDA, TNMD, DEPDC1, H4C8, TMEM97, APOBEC3B, ZNF395, LGALS3BP, S1PR1, SHMT2, CEP55, MGAT4A, DDIT3, MMRN1, SSBP2, FIRRM, DTYMK, GAS6, PFAS, TTLL7, GIPC2, GBX2, HYAL2, SCARA3, XYLT1, LGR4, MCM2, HMGB3, GPNMB, GLT8D2, VRK1, ELOVL4, GINS1, AMD1, PRC1, COL4A4, CRYAB, HMGB2, TROAP, TEAD3, ARHGEF40, RRAGD, IGFBP5, IFI6, SMC2, OIP5, WFDC1, VLDLR, SOX18, ENTPD1, ITGB1BP2, MYBL2, RIBC2, TMT1A, ADA2, VGLL3, NDRG4, TAF1B, ESPL1, SLC43A3, PCLAF, PMEPA1, RPL39L, WDR76, HSD17B6, KIF23, SRPX, MAP9, EFHD1, PTGS1, IGFBP3, STEAP1B, CNTRL, CDC25B, CENPM, NQO1, BST1, SMC4, ACTC1, CDCA8, DNAJB9, SDHAF3, BUB1B, LRP12, ADAMTS5, CLIC3, ABCA6, ATAD2, FGF5, AMIGO2, SLC46A3, PINK1, CENPE, FHOD3, CHST15, ITGA3, MIS18A, SPC25, TPD52L1, STK38L, HLA-B, CCNA2, CTSC, BAMBI, MCM7, TPD52, CCNE2, NEIL3, TK1, PARG, PLAC8, KIF4A, TNFSF4, FZD2, RNASEH2A, WIPI1, FBXO5, P3H2, NGF, CREG1, PCSK1, CENPU, GNG11, FAM107A, QPCT, NPPB, KIF20A, DKK2, CDCA4, MYO1D, SUGCT, FAT1, MAD2L1, NTF3, CXCL8, MSH2, MFAP5, PLK4, ZNF365, DACT1, GFRA1, CLEC2B, COL3A1, DUT, PCNA, LOXL1, RAC3, TYMS, ASPM, CST6, SPAG5, TLL2, CDK1, GPR4, BACH2, SERPINE2, KCNN2, LMNB2, TFPI2, DNA2, KIF20B, ENPP4, MELK, COLEC12, CENPI, ZHX2, MTUS1, JAG1, GPRC5A, PLK1, PNMA8A, FZD7, ATRNL1, AOX1, TRPC4, LYN, GPR65, ORC1, EFHD2

Column: 41598_2017_10903_MOESM4_ESM.xls-Sheet1-Unnamed_0
Caption: up-regulated while the remaining genes were down-regulated in induced osteoblasts (Fig. 4, Supplementary Dataset **S3**)  Dataset 3
Genes (62): RND3, GREM2, PTGES, SLC8A1, CUBN, F2R, SYTL2, TBX5, OXCT1, C5, PLEKHF1, TWIST1, LITAF, TIE1, ZNF521, FBLN2, THRB, NRBF2, LRRC32, PGM5, SVEP1, TIMP4, SGCG, MMP1, PRICKLE1, WNT2, HECW2, RNF150, LRRC2, CPXM2, AVPI1, JAM2, ALPK1, NSMAF, FHOD3, PRSS12, PEAR1, TGFBR2, ITGA7, GABBR2, COLEC10, LMOD1, KRT7, SBSN, SLIT3, FOXF1, CCN2, NT5DC2, FLI1, MMP3, FRAS1, TFPI, CDH6, EFEMP1, LSAMP, ITGB8, CD68, RHOJ, HHEX, MMP10, RALGPS2, CLDN11

Column: 41598_2017_10903_MOESM2_ESM.xls-Sheet1-Unnamed_0
Caption: nine data sets with expression fold change more than 1.5 (Fig. 2c, Supplementary Dataset **S1**)  Dataset 1
Genes (39): GPC6, CRABP2, LPAR1, SERPINB1, SH2D4A, DCN, OAS2, TSPAN15, TAP1, LUM, PHGDH, FBXO5, HLA-F, MFAP4, SYNM, RASGRP3, SLIT2, ANKRD1, PTPRE, PTGFR, GCH1, COL1A1, KLHL3, PCOLCE, PTPN13, ADAMTS9, LIPG, OLFML3, A2M, ALDH1L2, CDC42EP3, CHD7, ASPM, IFI6, FZD7, IGFBP6, FZD5, CXCL12, THBS2
